Gene lists read by software from the paper's tables and supplementary files (Rummagene). Names were converted to human gene symbols, whatever the organism studied; row order is not kept.

Genes (6): C2 C3 C4A C5 C6 C7
Column: fnhum-08-00746.nxml--Subject
Caption: whole populations of MUs tested in the patient and control group, and for the **2**  MU pairs coherence valuesSPNPaSPNPbC1C2C3C4C5C6C7C8

Paper: PMC4191205
